Paper: PMC4244205 (part 1 of 2)
Gene lists read by software from the paper's tables and supplementary files (Rummagene). Names were converted to human gene symbols, whatever the organism studied; row order is not kept.

Column: supp_E14-06-1038v1_mc-E14-06-1038-s05.xlsx-Sheet1-Gene1
Caption: Supplemental Materials
Genes (7): FOS ATP6V1B2 GLI1 IRF5 AP2B1 E2F5 MCF2L

Column: supp_E14-06-1038v1_mc-E14-06-1038-s05.xlsx-Sheet1-Gene2
Caption: Supplemental Materials
Genes (10): PDHB IDS VAV2 CLINT1 YAF2 NUP50 TNFRSF13B KLK1 STAT1 MYC

Column: supp_E14-06-1038v1_mc-E14-06-1038-s03.xlsx-Sheet1-Gene1
Caption: Supplemental Materials
Genes (415): RBBP8 BIN1 CSNK2A1 MAPK1 IRF3 DYRK1A TNF BTK LMNB1 UPF1 NCOA1 CASP8 SMARCC2 TUBB3 CSNK1G2 CBFA2T3 RFX5 GSK3A H2AC16 CDC6 CLTC NEDD9 FYB1 PRDM2 TIAM1 DAPK1 ICAM1 ACTN1 GAK ZNF274 MAX SNRPG KLF5 ATF1 NME1 POU2F1 TNFRSF1A ELF1 STAT6 BCL2 CKS2 ELK3 SMAD1 U2AF1 HDAC5 PAPOLA PHF1 CREM DEFB1 ITPR3 ARNT SRPK1 UCP2 E2F5 DUSP9 BCL6 MAP3K5 ADM CALM1 ITPR1 ARAF MSN PTK2 AKT1 ADD1 PSMC2 EPS15 BUB1 DNMT1 ENG HCK CDK2 STX6 ESR1 CTNNA1 TUBB2A MX1 EGR2 HCLS1 SMAD4 PSMC6 IFNGR1 NUCLEOLIN PHB1 CTNNB1 CDC42 PTTG1 NFX1 BPTF TFE3 CREBBP CCNB1 MAPK11 MEN1 E2F1 SMAD5 IL1B PDGFRA EPRS1 NEDD8 HIF1A EIF4EBP1 NFE2L2 ORC2 SSRP1 SYK NFATC3 CD63 SP3 FARP1 HSPB1 BCAT1 GLI1 PRMT2 TNFAIP3 NFE2L1 RPL6 FOSL1 MECP2 BUB1B PTPRF SNRPE TGFBR2 PIGQ FOS IKBKB NR1H3 ARHGEF7 ID3 CTBP1 SMAD3 PRKCQ SOX5 ATF2 TGIF1 ZNF263 SMARCA4 PAK2 STAT5A RPP40 RPS2 TCFL5 TLE3 CDX2 POU2F2 CDC25B FOXJ2 ARHGEF6 MCL1 CSNK2B RAD50 HDAC9 AHR RPL10 HRAS CRX CCND1 RUNX1 RELA GART RAB2A RAN CBFB TFDP1 RB1 L1CAM YY1 NR1H2 ACTB FYN IRF7 CAV1 PBX3 CCNB2 BCL2A1 GSK3B TNFRSF1B RCC1 LCK E2F4 STK17B GM2A BAX NR3C2 FLT1 FLT3 ZBTB7A YBX3 TGFB1 MEF2D ACTL6A KLF9 NMI ARR3 RBPJ PSMD2 BIRC5 LTA ELK1 MEF2C FCGRT ZFP36L2 DCTN1 PTPRE ITGB2 FGFR1 CD27 POU4F1 MNT MCM3 RPL19 CCND3 RPL24 NRF1 IRF4 CTNND1 CSTF3 FAS LGALS1 RGS3 IRAK1 ATP6V1B2 LMNA BRCA1 YWHAH EIF2S3 SMAD2 TEC ATP6V1A CAPZA2 ENO1 CDK7 AP1S2 CTSL CANX VCAN BATF U2AF2 PDGFRB BIK CNBP PTEN HMGA1 FN1 ESR2 HLA-DQB1 GTF2H1 CD38 NAP1L1 FOSL2 RBBP4 EEF1A1 RBL2 RXRA BCL2L2 BARD1 CTF1 TCF7 IRF2 UBC MAZ MLH1 MZF1 HDAC1 CIITA JUND NFIC TRAF6 BID ATP2A2 SMAD7 MAP4K4 PXN SRF NR3C1 HSPD1 MYB CDC7 ACVR1B POLE3 CREB1 CTSS EEF2 PARP1 SREBF1 TNKS FLI1 SMARCC1 FOSB PTPRA ARID5B KLK3 NCOA3 CEBPA CCNE1 TFCP2 HMGB2 GNAQ HPRT1 CCNA2 PECAM1 PCNA HSPA1A STAT1 RHOH JAK1 MCM2 REL AHCY SET IL10RA IRF8 SP1 SPIB ATP2A3 DDR1 ATF5 XBP1 JUN YWHAE NFKB2 PLCG1 TSNAX NFIL3 GATA3 EPOR MAPKAPK3 EGR1 FOXM1 NCF2 POLE INPP5D EPHB4 POLE2 BCR NAPA TUBB4B EGR3 S100A4 RIT1 CDKN3 MYC HK2 FUBP1 IRF5 CIB1 GTF3A GATA2 MYH9 CBLB TUBA1B SETDB1 RPS16 NFYB NR2F1 EZH2 EP300 ZNF148 GSS OXSR1 UQCRC1 DYNLL1 LMO2 POP7 SMARCD1 PATZ1 CREBL2 TOP2A PSMA3 MME TLK2 PRKDC HES1 HSP90AB1 CSF2RB TCF4 BACH1 AP1B1 HDAC2 NPM1 PTK2B CEBPB CD86 PRPS1 VDR PSMA6 ERF ING1 STAT5B MTHFD1 SHC1 JAK2 CCND2 PTPRC PRKCZ MAFF PPP2CA YBX1 ELF4 EMG1 YWHAZ CITED2 BCL2L1 CSF3R TP53 ALOX5 MEF2A LTK NCK1 GRB2 UBE3C CD74 IL6ST DHFR RPS3A

Column: supp_E14-06-1038v1_mc-E14-06-1038-s03.xlsx-Sheet1-Gene2
Caption: Supplemental Materials
Genes (1732): DDX1 SFMBT1 SLC31A2 TEX30 EGR3 CENPI CDC20 ATP5F1C MC2R NUDC HINT1 TST AKR7A2 SFPQ RALBP1 ABCE1 ZPR1 GNA11 MCF2L CTSC TRA2A MAP3K9 IL17RA HDAC6 UROD RPS9 ATP5MF GTF2H1 COL4A1 HSPA4 RARA TNFRSF14 CYP4B1 PYCR1 CAPRIN1 E2F5 RGL1 ANP32A BUB1B VPS13D ERBB3 CAV1 STK10 SET VPS52 SMARCB1 GNS DENND3 NTHL1 MLX LSM12 TXNIP HSP90B1 SOCS5 PTPRE MAP2K1 SMNDC1 NSD2 HERPUD1 ZNF7 PRPF4 ITGA10 STAT6 RXRA MYO9B PSMA6 GEMIN4 RPS5 JUND IFITM1 PSTPIP1 SMARCA2 TRIM66 RUVBL1 TPGS2 TPST2 SVIL IARS1 RPS23 TTK OPRL1 KLF6 TUBA3C ZMYM3 HLA-F CIT WIPF2 HLA-G MPHOSPH6 DDB2 HLA-DMB MAPRE1 ZWINT ID3 MYLK IGFBP4 ASF1A NCBP1 ANP32E TRIO HDGF AGL NOLC1 RPL30 TOMM40 NBN WNT2B RALB HSPA8 POLR2H DDX3X CYFIP1 POLR2E MORC2 BLM YARS1 GTF2B SEC61G APEX1 ING2 TNK1 CDX2 PARP1 DHX15 SAR1A MPHOSPH9 SIN3B CD74 MCCC2 RPL24 SEMA3F ZFP36 CLTB CIRBP TAF9 TRIB1 PNO1 LAMTOR5 MINK1 TTF2 MAPKAPK2 DDX18 URI1 PFAS PICK1 NDC80 FBXO7 MEA1 ESR2 CDK8 GNB2 HDAC1 NOVA2 ITGB2 MME RUVBL2 WDR46 CD79B SHBG IFIT1 PKD1 TGIF2 PURA LGALS1 TRIM29 RRM1 VAMP2 NFKBIB TPP1 ARHGEF6 DNAJA1 PPRC1 CACNA2D2 LBR KIF14 ALDH3A1 SYNE1 RCC1 KLF9 SAMM50 YTHDC2 RPL10 REM1 TMEM63A LLGL2 ZKSCAN1 P4HB MEF2A KEAP1 MAPK9 FYB1 CASP10 XBP1 PRKCD NXF1 RAB27A SNRPB RBBP4 GPA33 RPS18 CHEK2 PTP4A2 TCF4 KARS1 PSD4 HTRA1 MAP4K1 TSR1 PSMD1 MOAP1 RRAGD FOSL1 DYNC1LI2 SNAPC3 LDLRAD4 DPM1 CPSF1 DGKD PRDM2 SORD TSPYL2 TOMM70 FOLR1 HDAC5 UNG GNG7 RUNX1 TACC1 CST7 RIOX2 ARHGAP25 RFC4 PIK3CD KIF11 ABCB4 POLD3 STAU1 EMG1 BAZ2B RPS3 STMN1 PDE6D DMTF1 TANK CDKN1A WWP1 HCLS1 CRADD RAB13 PMS1 BRD4 IL10RB KIFC3 DUSP8 YTHDC1 ADCY7 GAB2 MCL1 PLCG1 BYSL GALNT1 COX5A SERPINE2 LCP1 H2BC11 ASAH1 CDC23 ARFIP2 LTK TIMM44 ATP6AP2 SATB1 VAMP1 DNAJC16 GADD45A GNA13 HHEX RNASE6 RBM6 PARP2 DAPK2 DPYSL2 HADH CEBPB ZNF134 AMPD2 PMAIP1 SSR1 HSP90AB1 GRSF1 AHSA1 NREP GALC MCM6 HSPE1 SERINC1 CSTF1 MAD2L1 MAFF HPCAL1 ABCC1 CTNNAL1 EEIG1 SLC29A1 TNFAIP3 RALA ICAM1 PPM1A GDI2 PHKA2 BCL6 SLC4A2 ORC5 PHC2 DYRK2 ANP32B TNF ARPC5 TBCE RHOG LY86 CAD PLP2 COL6A2 CSTF3 PIK3CB NEMF MEN1 CBARP MAP3K5 ST6GALNAC4 MAPRE3 AKR1B1 SYT5 ANXA6 RHEB ERBB2 PPP1R15A NCOR2 ASH2L VGF CIC DDIT4 DDX51 PGK1 NEK4 TROAP CALCOCO2 SGTA COMT CYP4F12 GTF2E2 TRAF3 ATXN10 GNAQ UBE4A TIMM17A POLR2D DDAH2 RIPK2 CBLB H2AZ1 MTHFD2 BNIP3L LSM1 DHRS3 RDX SGSH PSME4 TGFBR2 SF1 SZT2 PHF1 SEC24B EMP3 APBA3 SYK COPS5 ZNF32 C1QB PAWR GNB5 STK17B BCL3 CCND3 LRPPRC SMARCC2 JARID2 UPF3A TRAF5 JMJD6 ATP1B2 ENG MAP1LC3B VASP EFCAB14 EDRF1 CNBP RACK1 TIMP2 PPAT WASF1 NMI CACNB1 PFDN5 TCAP MYC TLE1 PDCD1 SERPINE1 NUCB2 IFI44L CACNG3 ZRSR2 DNAJB2 NFRKB FH TMF1 TUT4 MZF1 MNT ASIC3 PKM DHX9 CCT7 SF3A3 CAPZA2 BCL11A PTPRC EHMT2 MFAP1 MOBP SGPL1 VAV2 C1QBP SUB1 IRAK1 CD53 TOPBP1 XRCC5 BLNK DAB2 MEF2C PAK2 EIF1B SLC7A4 HMGN4 AK2 UBE2D2 COL5A2 SNRPC PTTG1 GADD45B AKAP9 RPL13 TRAPPC8 PAICS SEC61B PSMD10 ATM NAB1 RYK CRLF3 SLC19A1 HLA-A WDR45 MBD3 AMT MCM2 UQCRFS1 PITPNA PLCG2 VAPB STARD3 MAPRE2 TNNT1 JMJD1C NDUFC1 METTL3 DLAT OXSR1 VDAC1 TNFRSF4 ELL OBSL1 MAPT TPX2 WASHC4 KCTD20 FOSB VPS11 BLMH KAT7 SHC1 NRTN ZFP36L1 FCHSD2 CD63 SSB HMGB2 ST6GAL1 PARVB TFDP1 CAT YWHAZ POLE2 NCAPD3 ATP6AP1 QDPR ARL4C KLF11 GNL1 SULT2B1 NECTIN2 MAPK8 LMNA TARDBP TERT EZH2 PRDX3 PRCP MPC2 TUBB SMAD3 WBP2 HSP90AA1 CDC25A TLK2 HRK ZBTB17 DAPK1 SMARCC1 ST3GAL2 ARL6IP5 RNF4 LCK PTK2B RASSF1 CCT2 RFC3 IRF2 CLP1 SLC25A13 NCBP2 AKR1A1 CCT5 WBP1L PRDX1 ARHGDIA ADSL IL13RA1 NUMA1 PDE4A CDK7 ARHGEF18 EEF1A2 ZNF248 TLE5 SIPA1 RRP12 TXN DUSP1 ENDOD1 LGALS3BP PEX6 RPS2 SMARCE1 ITSN2 MTREX IKZF1 RPS29 NPPA SLC39A7 MAPK1 CETN3 PSD LAPTM4A IFRD2 CYFIP2 DDX17 SUPT5H AURKA EGR1 RBM39 SLC34A1 DDX21 HAT1 SLC7A5 RPIA DDX39A RPL37A NIPBL SKP2 SNAP23 HLA-E STK17A MAPK13 RPS13 RASGRP2 TRRAP AFG3L2 EEF1G CTPS1 COPB2 UBE2A ECE1 SLC9A8 LGR5 RAB5B NCR3 STK38 MXRA7 NCF4 CDK3 GPX4 RNH1 NT5C2 SAC3D1 RARS1 RNF187 STAT5B GSTO1 XRCC3 DHFR FUBP1 TSN CCS UBE2N GOLGA3 VAPA B4GALT1 UBC ETFA NR4A1 CIITA RAC1 ARF4 BTG1 POLA2 YES1 KIAA0232 OPA1 UPF1 SCN1B FAS MAP4K4 PRKCG ATP5PD SLC2A3 ADAMTSL2 NDUFA1 RBM8A POU2F2 BBC3 CBFB E2F4 WIPF1 ARNT COPS2 NUP153 IVNS1ABP RRBP1 ACADM H2BC14 FMO4 UGCG MRPS18B KIFC1 LHB CASP8 SETBP1 HDDC2 NEDD8 PXN RANBP3 IRF8 RPL5 KIF2A PPFIA1 WNT10B HMGCR IDH2 PSEN1 MFNG AARS1 FCMR MKNK1 PEX11B GABBR1 FASN STAT1 SERBP1 SRM WDR62 SMC3 AHCYL1 PTPRF DNTTIP2 UBE2B TRIP13 PTGER3 CPT1A FAM216A RAB29 GRAP2 GNE DEPP1 HAP1 PHLDA2 GPR12 PRKCH ZNF207 IDS NDUFS1 TERF2 SLA TMED9 DEK CXCL8 EDEM1 HIF1A SUSD6 AHCY AZIN1 SASH1 GIPR IL27RA CDK5 TMEM147 UTP18 H2AX GLA RPL19 SIVA1 CENPE RPS8 COPS3 ARCN1 HPGD MAD1L1 TRPM2 PPARD NR1D2 SRC CLTA RPS4X ARID5A NUPR1 AP1G2 HEXIM1 CHRNB1 YWHAQ CNP MAPK6 RRP1B TMPO TMEM109 ARID4A PRKCQ USP13 PPP1R8 FLAD1 SRCAP REL EPN2 GOT1 VEGFA TBX1 SLC1A5 CD2AP RREB1 ARHGEF7 CKS1B SCO2 ADD1 TAF12 POLA1 PRPSAP1 VRK2 CDK9 CCT8 HK2 ALOX12 SYMPK POLD1 BAIAP3 NOTCH3 ARVCF IMPDH2 FZR1 U2AF1 CCNB1 GMPS HGS PSMB2 LNPEP CBX1 DUSP10 USP9X POLR2G SH3YL1 SNRPE CCT4 SMC1A PPP2CA TSC22D3 RLIG1 SLC6A7 TFRC MAPK11 TTLL12 SLC20A1 IMMT ELK3 AQR CCND2 TSPAN7 MDH1 TPM1 UMPS NR1H3 KCTD12 LMTK2 EMC2 MYH9 ZNF117 STAU2 HMHB1 MYCBP H3-3B RFC5 MTIF2 CASP9 CCNF SMAD7 PSME2 BCLAF1 TPP2 LTBR TNFAIP8 RABEPK TM4SF5 MAP4K5 MSH2 PRMT2IP PHF21A PPP1CC TUBG1 TNFRSF21 ENO3 SMARCD1 FARP1 EI24 MXD4 SPARC ZMIZ2 BDH1 ME2 LY9 NHERF1 LMO2 MBNL1 MTG1 CYLD UCHL3 PRPF40A VPS39 NR4A3 IRS1 KAT6A PPIE DOCK10 CEBPD MYOZ3 PFKFB3 ARHGAP1 AKAP1 DCK FADS1 PSMD7 GCDH CSE1L COL4A2 RNF103 ATF4 POFUT2 SLC26A2 DHCR24 SMARCA5 RAD51C CILK1 GORASP2 IL6ST RAD51D RASGRP1 PIGF PPID RGS2 PLCH2 GCFC2 DIMT1 VAV1 TCF12 RABGGTB POU4F1 CD81 RRS1 JAG1 SFI1 SNRK PRMT3 SERPINB1 PSMD4 SNUPN EPHB6 SH2B2 RNF41 CD19 SH3BGRL IFRD1 RPLP1 DNAJC9 DHCR7 ATP5ME CKAP5 EPHB4 BRD2 COX7B LIPA NKRF ALDH1A3 BCL2A1 EP400 OIP5 KHSRP P2RY14 AHR AKAP8 MTHFD1 RBM3 CDC7 NDUFB5 UBE2I PPP2R1B RNF14 RFX5 CHAF1B IGF2BP3 TNFAIP2 TBC1D9 RPP38 FADD GPI PABPC1 TFPI CARM1 METAP1 ST3GAL1 PFKL GSK3A PTP4A1 MED6 TNFRSF1A BCR USP4 IL16 PLK4 EXTL2 FAU CTSB LTA CYP11A1 FKBP2 NAT1 MALL PAPOLA ALOX5AP DDHD2 SYNPO CUL4B PDE4B IFITM3 ATP5F1A CSNK2A1 CRIM1 PIK3C2B RB1 MRPS11 POLR3C NEK9 RPS6KA1 PRKDC TUBGCP3 CTNND1 DLX2 EBP SCCPDH COG5 CIAO1 SMARCA4 MRPL58 YPEL1 HMGA1 VDAC2 EIF4H RPA2 CSF3R PAX7 NSL1 DPT ADAM8 TGFB1 CLSTN3 NDUFA7 HAX1 TFAM NR3C1 STOML2 ILK DKC1 PPP3CB MUC1 CLEC3B ATR HLA-DRA GART ZNF593 ATF3 NAGPA TMEM97 PRSS22 PEX3 ALMS1 UQCRC1 CFDP1 SLBP ACTR2 ZC3HAV1 HSPA9 ATP2B1 DFFA FTH1 COX8A RAD54L ARL6IP1 ADRM1 CHST10 MARCKSL1 POLD4 RPL18 TUBB3 KCNQ1 CHD9 H6PD KIF13B RAB1A JAK1 PRDX2 TLX2 PARD6A CCR7 MCM5 SCARB2 PSAP NUP205 RHOD HNRNPDL REEP5 CIB1 SKAP2 NIPSNAP1 ARHGEF5 ATP6V1C1 DPAGT1 CELSR1 UCP2 HSBP1 PECAM1 TXNL1 AURKB FTL NHERF2 ATP6V0C ESR1 LYST ZNF33B SEC24A BIK PPIA ATOSB ATP5MC1 CACNA1C NMT2 SLC4A3 NDUFAB1 FUCA1 ENTPD2 GNG5 SELL ATOX1 TBXA2R NR1H2 JUNB ACOT7 MELK RENBP SEC23IP ST13 CCNE1 CDKN2D PLEKHM1 AP3B1 CYB5R1 WDR77 CAPN1 NGDN CDC42EP4 TXNDC9 SLC25A3 PPIF SLC13A2 TSLIG3A NFYB PTPRK GABARAPL1 CANX NEDD9 UQCRQ PSMD11 KIF2C MACROH2A1 VARS1 SWAP70 TMC6 GNPDA1 UBE2C SHMT1 BCAR3 OSER1 TUBGCP2 CLDN5 EPOR L1CAM RPL6 ATXN2L ZFR GGA3 UBE2D3 YJU2 SRRM2 FST ZMYND11 COL3A1 SNRPD2 NDUFA6 POLR2L WAS RELA ARL4A IER3 TRIP6 IL11RA SND1 HS3ST1 SULT4A1 UCP3 AP4M1 CARD10 RPS6KA5 LITAF SMS FMNL1 PSMD14 GLT8D1 NCAPD2 CHD8 MX2 SMC2 NDEL1 GTF2H5 PRKD2 DMWD KLF5 RFTN1 UNC119 PDCD6 POU2F1 COX7A1 GCH1 CCKBR PLAAT4 IFI44 RABIF ZNF337 CAMK2G PPP2R5C TLN1 PFKFB2 H1-0 CREBBP RBL2 IRF3 MDN1 ALOX5 RPS15A SLC39A14 MRPL3 AATF MSH6 SREK1 TRIB2 DNMBP DPM2 TMED10 DUT TERF2IP NR2F2 FEN1 IMPDH1 MVK PLEKHB2 CHRNA2 NCAPH TUSC2 ZNF43 CD46 OSBPL2 CCND1 VAMP3 EED LILRA3 HTR1B TUBA1B ACHE SP3 YY1 CLTC PSMD2 GPR137B ING1 PIK3R3 CCDC69 IER2 ODC1 SORBS3 HSPD1 HEXA NAGA ZNF146 ST3GAL4 PITPNM1 PSMD12 STK39 YWHAE SOD2 TRAF3IP3 GRHPR RPS17 STX7 TIAL1 TIAM1 PLK3 UBL3 CACYBP JUN XRCC6 ERH BRD3 IQCB1 POLRMT ALDH5A1 RECQL NDUFB3 IL33R TLR2 PPM1F PQBP1 CYB561D2 RNPS1 SP110 PAFAH1B3 PRIM1 BCAT1 PA2G4 LSR CDKN1C LFNG PIM2 RGS3 ACVR1B PSMA5 CD200 NRG2 LTBP2 RPS6 ARID1A UBE2V2 HUWE1 MYCBP2 PPT1 ACLY HRAS CREB1 AKAP13 EPRS1 BBS9 HTR1E COMMD4 BARD1 USP11 EXOSC2 CD55 CD69 GLRX TLE3 OPLAH CREBL2 HDAC2 YBX3 STRAP SCAP ROR1 PHF2 PTGES3 MANBA POP7 SLC7A1 SFSWAP INPP5D ZC3H15 BTG3 PNRC1 MAP3K11 CBR1 C1D IL4R ATP6V1B2 SQSTM1 TMEM131L VEZF1 RSL1D1 SYNGR2 TOR1A FLT3 NDUFS8 MAPKAPK5 OVOL1 BCL2 MIEF1 PTBP1 ZBTB20 SUMO1 HLTF XPO1 YBX1 TLE4 RNF13 CCNB2 SMAD4 EEF1E1 TNFRSF13B PDK3 DEGS1 BID FOSL2 ELAVL3 ZNF143 DAZAP2 LILRA2 CNTRL ULK1 SLC25A11 YIF1A GSK3B IL10RA SLC25A4 STX8 PSMB3 SERPINB6 AMD1 TOP2A PML PRPF19 IGFBP5 ZNRD2 DCAF1 CALM1 HMOX2 PRNP PTK2 BCS1L AGGF1 TAF1C CYRIA PIGR CCL2 TNFSF9 TSC22D1 RANBP9 ACACA CDC16 NCKIPSD CDC123 RPL38 MYDGF PARK7 AGPAT1 PTPA SRI PRDX4 UGP2 TUBB4B SPTLC1 ANAPC5 FASLG PDIA4 TLR1 ADM DDX5 BIRC3 SNRPG MX1 SH2D2A DSTN U2AF2 ELOC EFNB1 ITGB3BP EGR2 CAVIN1 TK1 SEPHS1 FHL1 SMAD2 RUFY3 CDH4 NNMT FSCN1 SELENOW LANCL1 CSNK1G2 MECP2 PDGFRB RNF113A ARC SRP9 TEAD3 SNRPA1 IDH3A IRS2 TYMS AASDHPPT LCE2B JRKL UBE2S CCT3 POLE3 PDHX AIFM1 SMURF2 IL1B PKIG CTSO CD70 CHERP FOS TGIF1 ALPG NCF2 CD27 HPS5 NFATC3 RRM2 ABO CCNA2 OXCT1 MAN2A1 CAMK2B DBF4 ATP2A2 CDK4 CALU EIF2S2 TUBA1A GAS1 DAP3 IL15RA MDFIC SLC7A7 NUBP1 TNFSF10 PPP1CB RAF1 SAP18 CHTOP GINS1 CSTB SLPI ARHGEF16 GALK2 AMMECR1 UPP1 LPIN1 C7 ZNF638 CIAPIN1 CDC25B KLF4 EIF4E2 IGFBP7 LARP4 FARSA IRF5 FDPS FUT7 LY75 CDC6 PIK3R4 CKS2 RABGGTA SUCLA2 DARS1 HMMR GSTM5 TP53 MAP3K14 XPOT PCCB NINJ1 CTSD VCL RAB3GAP2 STX16 API5 RANBP1 SP1 SF3B3 TMPRSS6 E2F1 EIF4G1 ERF EBNA1BP2 ARHGAP19 PSMA4 LSM6 ATIC TMEM106C MAPK8IP3 MSN PFKM PTPN11 CADM4 PHB1 CCT6A CYCS ZMYND8 HLA-DPA1 RPA3 CENPF PSMD3 SKIC8 CCDC86 SLC2A5 NDRG1 BIN1 C5orf15 TNFRSF25 UBE2M NUP133 SLC3A2 RAE1 PLAU TMEM187 SLC16A1 VDAC3 EIF4A1 CAST TPT1 POLD2 SRPRA PRKACB RPS6KB1 G3BP1 FBXO21 PPIL2 MYB PRMT2 INHBB TRADD CDK6 RPL3 MYH10 ITPR1 CALCOCO1 MRPS27 SOCS1 ZDHHC17 VRK1 SDHD NCK2 PSPC1 GALT PCDH9 PSMB5 SLC24A1 MRPS12 SLC6A2 PLXNC1 PPP4R1 TAX1BP3 UQCRC2 ZNF136 SSRP1 CAPN3 APOBEC3F KYAT1 MAPK8IP2 GM2A SCML2 IGBP1 CNPPD1 RPL37 RASA2 RNASEH2A USP20 DNAJA2 CDK2 NUP210 CDKN3 SRPK1 CD83 PRDX6 RAB14 DYRK1A RPLP2 CREB3L2 AKAP11 CREM RBM38 MAGOH RXYLT1 BICRAL MKI67 VAMP4 ID1 TMEM11 DNPEP RAD1 POP1 BTK CSNK1D NIT1 MYO1F KLHDC3 MT3 LDHB ZNF467 NFX1 NIPSNAP2 ST3GAL5 LDLR CTSL MRPL19 GRK2 RPL27 TRIM38 MAST3 LPP NME6 RABEP1 MICAL3 ENO1 RNF126 TRIM22 SSBP1 THOC1 PRKCZ NME1 GRIN1 PRPS2 MCM7 TIMELESS GH1 LMNB1 RABGAP1 HBP1 CYP2A13 MRE11 ATF6 ETF1 MCM3 RAC2 CPZ RGS1 DICER1 PREP ICMT MED12 OTUD4 MTSS1 RIDA ARMCX2 ATP6V1A AXIN1 RASSF2 RFK TUBA4A FNBP1 CDKN2C SAP30 CPNE6 ENOSF1 ZBTB7A MAZ PUM3 LARP1 YKT6 NPM1 EIF4A3 TBC1D22A OGT SNX19 TPMT TCEA1 H2BC15 DDX10 CPQ ARAF SYNCRIP HLA-DOB GPLD1 WNT11

Column: supp_E14-06-1038v1_mc-E14-06-1038-s11.xlsx-supplemental_table_10_txt-Gene
Caption: Supplemental Materials
Genes (1106): ELAPOR1 KLHL1 AFAP1 DACH1 CRYBB3 OR4A47 STXBP3 MAGI3 MRPS9 RAB4A ZNG1F MAP4 SPRTN GRAP RAN ZNF143 CABP5 RAB42 ST6GALNAC1 RASA4 EPB41L4B TRUB1 ZNF462 GAGE2B PSMD1 ZNF280B CPEB4 SHCBP1 SHOC2 THRB OR4C45 AK5 ACOT11 ZBTB8A PLA2G6 PSKH2 ANLN MOV10 PSAP CA2 TMEM243 ELOVL5 OR5AU1 SHISAL1 H3C12 RGPD1 SRF PNLIPRP3 PHGDH H2BC5 CACNA1C TMEM123 GPRC5A HEXIM2 SLC44A5 PROP1 NPAS3 GIPC2 PSAPL1 VEPH1 MYSM1 EPB41 ZNF286A KRT75 ALDH8A1 FBXW10B CITED2 ESR1 RALGPS1 PHYKPL RIT1 FBXL19 GNG13 TMEM8B TRERF1 SOX4 SH3RF3 LRIF1 TBL1XR1 TNFRSF13B GET4 PTPRN2 FHL1 ZMYM1 FUBP1 GNG7 PDCD6IP PLD5 NID1 SH2D1A LAMP5 PTBP2 SPIN4 IRX1 ACSL4 NCOA7 FKBP8 TMEM121 NAP1L3 SLC66A3 PDGFB AVPR1B HHATL KCNJ4 ELMOD1 WSB1 JUP CLPB EEPD1 PIGV EPC2 TFAP2B CCNL1 UBE2D4 PPP1R3F JOSD1 PDLIM1 SEC22C TENM1 ANK1 LAMA2 RSPO4 SPRY3 H2AC25 ARL6IP4 KCNMB2 TOMM20 SLITRK2 SULT1A1 FZD7 FAM174B LIMK2 PRSS23 TRIM29 NPVF TAF12 OR6B3 UNC93A CCT8L2 PHOX2A HMGCS2 ZBTB8B TGM6 SULT2A1 SETD1A UBE2E2 ZNF835 INSIG1 TIMM13 EMID1 TANK PALMD CDK5RAP2 ARL4D SPRED2 B4GALNT2 FOXK2 ABHD2 ANKS1A PTGES3 MIER2 RFPL4B DUSP22 MED30 CITED1 MMP7 GATA3 MKRN2 IZUMO2 ARRDC3 TRIB3 CH25H EN2 ZDHHC8 PKDCC ENC1 TSEN54 CD200 GMEB1 TRMT11 ARID1B GRID2 GFRA4 MPO RNF144A PAX2 CACNG5 MTX3 DYNLL1 TMEM167B AKAP12 RPL4 F11 CHD2 SORBS1 BCORL1 LRRC3B IZUMO1R CDHR2 AP3B1 THNSL1 YDJC NPDC1 SPRY2 ALG6 ABITRAM PRRC2A LUZP4 RPL10 TCEAL1 FHIT UBE2E1 HAP1 ZNF618 ZNF707 RPSA LSMEM2 TMPRSS15 TOR1AIP2 POLL CLTCL1 GBE1 GPSM2 NR2F1 SUMO1 ZWILCH APOL3 SIRPG MUC12 UACA ZDHHC18 ARRDC4 LAMB2 FRMD8 NFE2L3 HSD3B7 TBC1D2B BBX LINGO1 EXOSC5 TRIM33 FKBP1B ADRA2A ANO8 MGAT4A MEIS1 ULBP3 OR4F6 COMMD6 PPIAL4E SERINC2 ZNF473 UTP14A EZH2 PARP6 NKAIN2 GPR158 PPIAL4G ELP1 ALPK1 KIAA2013 SGIP1 PTPRK GCLC SEC31A ZFAND6 ZDHHC23 RAD52 MUC2 TMEM164 GAS1 PET117 REG4 HIVEP2 SYPL2 SFPQ PSD2 ZNF697 SHOX FGFR4 CABIN1 PTGER3 ERMARD TRAP1 ITPKC HDX TMEM131 SCD5 TP53TG3B RNF213 RAVER1 MAF ERC2 EBI3 PRCC DDX3X VPS4A UPK3BL1 LRP2 AP2A2 ZNF322 VTI1A SLC38A1 TP53TG3C ANKRD13C MTR CD55 MBOAT7 TSC22D3 SP2 BAIAP2L2 CIMAP1A ZNF503 RNF40 TENT4B HAO1 NFIA OPRD1 RHOB KRT6B SOX9 NBPF10 TNMD SCGB1A1 HBS1L PKNOX2 TOX2 PLPP2 CENPW DRD1 ACBD6 RAB40B NCKIPSD USP14 NDFIP2 BTAF1 PNLIP ADGB ADAM30 SALL1 IRF2BP2 ESYT2 CAPN15 PLA2G1B PLEKHG4B NXPE2 MTSS2 PSMA5 CADM1 PDE7A C8A EMB ENOX1 ILF2 TBCA IRF4 PITPNB MPPED2 HUWE1 NBPF15 OR13J1 ZFAND2A PHF8 RBM24 RNF217 DOCK3 PTK7 TMIE PDE6D PANX1 NBPF14 SELENON MFSD2B POLR2J3 RAB9B MAP4K4 ASRGL1 CDC25B SPATA31A7 PRPSAP2 ZNF717 ANGPTL2 RASEF EXOSC1 EXOSC6 RBBP4 KCNJ18 PDE3A ANKHD1-EIF4EBP3 SLCO1C1 MRPS10 KCNC4 TMSB15B ZNF875 SNPH LHFPL7 AMMECR1 ADAMTSL3 ZNF777 SUSD2 GTF2H2 MMEL1 ZSCAN2 TINAGL1 SERF1B PAX5 DCAF17 SMC3 STX12 CHIC1 ZBED5 GALNT6 C3orf80 AGTR2 SLC28A1 TSSK6 MARCKSL1 PRICKLE2 TAMM41 SLC7A5 ARHGEF28 PLA2G4C NECTIN1 TBC1D28 MARVELD1 TBC1D19 FAIM SDC3 CTSO MORC4 IDE PCSK6 MICALL2 FOXD4L6 CACNA2D2 TMED1 GALNT9 FOXP1 SDCBP2 NUP155 MED29 PSMD6 LCK ADCY7 PDE4B SLC35E4 RLBP1 EIF4E3 ALDH3A1 TAF11 PATJ PLA2G3 MGRN1 STK32C RPRM COPS7B SLC9C1 RWDD3 NIPSNAP1 ADD2 CUL1 MAP1LC3C ZNF74 AMOT BATF3 ZNF383 TOMM22 DNAJC5B HRNR ITGB3BP RPIA CRISPLD1 HEXIM1 GUCA1A AVPI1 EXOC3L1 FAM110B FAHD2B KREMEN1 FANCI LGALS9C FAF1 PTX3 IFNAR1 SNX7 SNAPIN PDE8A TEP1 SLC22A3 LRIG2 B3GNT7 RFX2 KPNA6 POLG KLHL22 PRSS50 PRRT2 ADAMTS9 C1QTNF3 CMYA5 CBX6 ZNF479 TMX4 NUP85 CIDEA AIMP2 ARHGEF3 NECAB3 FGF3 PDE6B CRNKL1 TMEM184B GPR39 MSI1 DMC1 CHCHD2 CROCC PARVG PXN WNT6 SEC22B MELK HEG1 ZCCHC13 ADGRV1 H2AC17 FPGT-TNNI3K AP1B1 JPH2 GALNT17 SRSF11 MTNR1A GPBP1 EEF1A1 TCF21 H2BC26 PPP1R8 SLC12A7 UBXN2B SERPINE3 PDGFC RPL3 NUCLEOLIN DNAJB4 DENND5B IRAK1 ABLIM1 FRRS1 RAD54L2 GALNT13 FAH TMEM38B PLOD2 ME3 SIKE1 INTS6 CHST3 SDHC BTNL9 PNPO EDF1 KIF5C BRCA1 DOCK11 NRG2 PPP2R3B WDR45B OR2V2 SEMA6A CBFB GDF7 SLC16A9 PRPS1 CDO1 ZNF438 SQSTM1 CSNK2A1 MSRB3 WDR11 MORF4L2 SPATA31D1 SGSM2 EPHA3 HS3ST2 NEXN HNRNPC CROT TMEM181 SLC16A6 ZNF629 TOB2 ENDOV SOX8 EIF3A HNF4G CBY1 RBFOX2 ADGRG6 SNX6 COX5B TMEM72 TMEM191B PDPR ZDHHC16 TMEM54 USP1 IFNGR2 TTC28 SSTR5 CXCL12 RIMS1 INSM1 TSC22D4 THBS2 BANF2 PHYHIPL ORAI3 EYA4 TMEM106A SLC9A6 ANO1 KCNK1 NKD2 KIF13A TTC34 OR4F16 OTOS GTF2H2C OPALIN TMEM187 KLF12 CYP4F11 CELF6 METAP2 TTYH2 TAOK2 SREBF1 PRKAG3 DEFB115 SSBP3 BARHL2 EXOC8 VPS53 DPY19L1 UNCX TMED7-TICAM2 MSX2 ARL17B LOXL4 HTR2B BCKDHA CFAP46 TEX264 RXFP4 KLHL13 PDE7B DUSP18 ATRX RHOH NBPF6 VPREB1 GPR27 MAPKAPK3 IL1R2 CAP2 POLR2J MAMDC4 RPL24 COL23A1 COQ8B FSHR TPTE BSPH1 SFSWAP SIRT4 ZDHHC20 EIF3L RPS11 BPNT2 DEPDC1 RNF187 GDNF PSMF1 ZNF281 PUM2 C3orf38 PARP2 OR4F17 KSR2 YTHDF2 DAPK1 ROCK1 PREX1 ADGRA1 SCYL1 GLI2 WNT2B MGME1 MMGT1 SLC4A3 PTPN3 FAS RARRES2 DUSP5 IFT80 LHCGR DNAJC6 USP18 FAM163A DLL1 ARL2BP PAF1 KCNF1 PLGLB1 SLC7A14 ZACN AUTS2 RPL39 AKAP6 ZNF721 MUC5B RBMS3 PCDH19 SLC25A38 OR11H2 VPS13B NHLH2 ZBTB11 LMNB2 VGLL4 CASKIN2 TEX14 ZZZ3 UBAP1 PROK2 PSMD14 PITPNA TLL2 CSDE1 RANBP3 EAPP RBMXL3 IGF2BP1 ZNF565 RBM41 TBC1D4 LMF1 TULP4 PACRG MXRA7 CHPT1 CHRNA9 COA6 TMEM117 EGR1 SYT15 HEY2 DCUN1D4 TMX1 FEZ1 HIGD1A TOP3B TMIGD2 SLC4A9 GSTT2 CCAR1 NOX3 MPRIP HENMT1 MTHFD1L FRMD6 ITCH KNDC1 TYK2 IL13RA1 RASL10A PIDD1 COA7 GPRC5D USP9X ATF4 WNT7B DHRS9 RARB TPPP JDP2 ZXDA UST MTO1 RPLP1 HINT2 ZNF644 AP1G2 REPIN1 PTMA PAK5 GPR137B SLCO5A1 ZEB1 TSSK3 FGF16 LRRC37A BAGE NRSN2 PHAF1 MEPCE OR11H1 MAP9 CBFA2T2 PDE4DIP HMG20A SAV1 HEMK1 EXOC6 PEG3 RHOC CENPC JPH3 RPTN ATG10 PRKAA2 DCDC1 USP17L2 IL34 RTL4 FOS FRG2C LHX8 GGT1 MLLT3 NOTCH2 STAU1 CELSR3 SRSF1 SF3A1 EPHA6 MIER3 SIRPA RYR2 GRAMD1C NPIPB7 RMND1 STUM SLC25A1 ARHGAP5 RPS6KA6 RHOU TSPOAP1 NPPB STAU2 EGLN3 GPR37 R3HCC1L CASQ2 RAB11FIP3 LOC102724197 SNRPB HJV ATP5F1B MYBPC1 TMEM229A RNF185 HIC2 TM2D3 PTP4A2 GUCA1B RAI14 MUC17 GPER1 NPHP3 E2F4 ZHX2 GTPBP3 CWH43 RPS4X H2BC17 SHOX2 ATP2B1 LPA CDC25A TET1 DAGLB KAT6A ETAA1 NECAP2 CR2 PSMB1 OSBPL7 MKI67 SMOC2 PAXBP1 LMNB1 NTPCR OR4C46 TARS3 PTPRU SLC39A11 MANF MAEA SYT6 MICALL1 STIM2 ZCWPW2 KCNQ5 FAM120B TBPL1 ZNF33B TNRC6B FKBP4 BLNK NPM3 INHBB RNF19B BCLAF1 NIN CTTNBP2NL CEP72 CEPT1 IL13RA2 FGF4 PCMTD2 RPS6 RUNX1 POU3F3 AHRR BTRC CPZ GPC5 ZNF449 COX10 TMEM108 HMGA2 DLG1 SENP5 NPHS2 OR2S2 SULF2 HIF1AN GATAD2A LEPR PIK3IP1 PAGR1 CYP26C1 IRX4 NOS1 TSR1 TRIM62 PPIAL4A RAC1 PSG4 CTH TSEN34 PUM1 IFI6 ZNF326 RDH10 HNRNPF ADGRD1 PHACTR4 TGFA LHX4 PIWIL3 KLHL31 VIPR1 CNGA3 TUBB6 HAS2 PPARA MUC13 HFM1 RSPRY1 ETF1 ATXN7 ADSL RPL22L1 NEK10 STXBP5 TVP23B TTC22 LRRC1 USP9Y TCF7L2 MYT1 OR4F5 FADD LHFPL1 CD83 WIPI1 VEZF1 DNAJC15 CBR1 OVOL2 DIRAS1 TMEM242 PRKCA ATF3 RCC1 MAGEC1 COX6C CD53 EIF2AK1 MAGEC2 ACTR2 GPRIN1 RPS19BP1 HMX1 SNX5 ANXA8L1 TSGA10 DNAH14 SOAT1 PARP1 UBE2L3 HRCT1 TLK1 ZNF385D TAS2R41 ICAM3 ADGRL2 NSG2 APOBEC3B SLC30A8 PSG5 PCDH9 NCBP2 MUC6 TMEM200B OR11H12 PDF KIF24 HNRNPAB WDR74 DPYSL4 CSNK1E IRX2 MTHFD2 FCGR1A SLC6A17 XBP1 RACK1 ATRN CYLD PPIAL4F ZNF716 BDH1 C1orf87 NPPC THEMIS2 PLS3 ZFP14 SLC26A9 VIPR2 JUN TLE3 DNAJB6 TMEM132C KCNA3 PITPNM2 PBX1 DGCR6 RAI1 FAM53A NUP153 HDAC1 TAS2R60 NXF2 RPLP2 PKHD1 PTGFR CREBBP ZNF623 SULF1 SGO1 HGSNAT ATE1 SLC22A15 HTR2C FCGR2A P2RX2 SCARF2 GUCY1A1 ZNF518A RGS3 MAN1C1 DMRTA2 EPN2 WNK1 NBPF1 BASP1 DDX20 FOXD4L5 TSPY3 TBX21 RAP1A MN1 MON1A CPEB3 FGFR2 ADAP1 SCAF11 NARF TLE4 HS3ST3A1 SKA3 CNIH3 PCNX2
